Gene lists read by software from the paper's tables and supplementary files (Rummagene). Names were converted to human gene symbols, whatever the organism studied; row order is not kept.

Genes (13): ACADM, ACOX1, CD36, DGAT1, DGAT2, GPX1, IL6, LIPE, MGAT1, PNPLA2, SLC27A4, SOD1, SOD2
Column: Table_1.docx-0-Gene
Caption: using SYBR Green mix (Applied Biosystems). The primers used for qPCR are shown in **Supplementary Table 1**  Primer sequences. The table provided the sequences of primers used for RT-qPCR analysis  Click here for additional data file

Paper: PMC9714618
